Paper: PMC11406386
Source: Rummagene, which extracts columns of genes from supplementary tables. Genes are given as human symbols even where the study used another organism, and not in the table's order.

Column: S2632289723000166sup001.docx-4-
Genes (17): PSMD1, RPS13, RPS15, RPS16, RPS17, RPS18, RPS19, RPS20, RPS21, RPS23, RPS24, RPS25, RPS26, RPS27, RPS28, RPS29, RPS5
